Paper: PMC3597615
Gene lists read by software from the paper's tables and supplementary files (Rummagene). Names were converted to human gene symbols, whatever the organism studied; row order is not kept.

Column: pone.0059555.pdf-2-Gene
Genes (7): APC DKK4 LRP6 TCF4 FRZB AXIN2 DKK3
